Paper: PMC2921505
Gene lists read by software from the paper's tables and supplementary files (Rummagene). Names were converted to human gene symbols, whatever the organism studied; row order is not kept.

Column: 439_2010_Article_854.nxml--Data_set
Caption: Table **4**  Real data setsEVI5IL2RIL7RHLAKIAA0350CD226CD58IRF5
Genes (7): CD58, EVI5, IL2RA, IRF5, CD226, IL7R, CLEC16A
